Source: Rummagene, which extracts columns of genes from supplementary tables. Genes are given as human symbols even where the study used another organism, and not in the table's order.

Genes (12): BBS9, C12orf57, C2, C3, C4A, C5, C6, C7, C9, KRT1, PLAC8, SUPT20H
Column: ao3c03161_si_001.pdf-0-atom
Caption: ao3c03161_si_001.pdf

Genes (11): BBS9, C12orf57, C2, C3, C4A, C5, C6, C7, C9, PLAC8, SUPT20H
Column: ao3c03161_si_001.pdf-1-K1
Caption: ao3c03161_si_001.pdf

Genes (9): BBS9, C12orf57, C2, C3, C5, C7, C9, KRT1, PLAC8
Column: ao3c03161_si_001.pdf-2-atom
Caption: ao3c03161_si_001.pdf

Genes (7): BBS9, C12orf57, C3, C4A, C6, C7, SUPT20H
Column: ao3c03161_si_001.pdf-2-atom_1
Caption: ao3c03161_si_001.pdf

Genes (8): BBS9, C3, C4A, C6, C9, KRT1, PLAC8, SUPT20H
Column: ao3c03161_si_001.pdf-2-atom_2
Caption: ao3c03161_si_001.pdf

Genes (7): C3, C4A, C5, C7, C9, PLAC8, POLR3G
Column: ao3c03161_si_001.pdf-2-atom_3
Caption: ao3c03161_si_001.pdf

Genes (8): C12orf57, C2, C3, C4A, C6, C7, KRT1, POLR3G
Column: ao3c03161_si_001.pdf-3-atom
Caption: ao3c03161_si_001.pdf

Genes (9): BBS9, C3, C4A, C5, C7, C9, KRT1, PLAC8, SUPT20H
Column: ao3c03161_si_001.pdf-3-atom_1
Caption: ao3c03161_si_001.pdf

Genes (10): BBS9, C12orf57, C3, C4A, C5, C6, C7, C9, POLR3G, SUPT20H
Column: ao3c03161_si_001.pdf-3-atom_2
Caption: ao3c03161_si_001.pdf

Genes (9): BBS9, C12orf57, C3, C4A, C6, C7, C9, KRT1, PLAC8
Column: ao3c03161_si_001.pdf-3-atom_4
Caption: ao3c03161_si_001.pdf

Genes (5): BBS9, C3, C4A, PLAC8, POLR3G
Column: ao3c03161_si_001.pdf-4-C3; ao3c03161_si_001.pdf-4-C31; ao3c03161_si_001.pdf-4-C31_1
Caption: ao3c03161_si_001.pdf

Genes (11): BBS9, C12orf57, C2, C3, C4A, C5, C6, C7, C9, KRT1, PLAC8
Column: ao3c03161_si_001.pdf-5-C14
Caption: ao3c03161_si_001.pdf

Genes (7): C12orf57, C3, C4A, C6, C7, C9, SUPT20H
Column: ao3c03161_si_001.pdf-5-Si1; ao3c03161_si_001.pdf-11-Si1
Caption: ao3c03161_si_001.pdf

Genes (9): BBS9, C12orf57, C3, C4A, C5, C7, C9, PLAC8, SUPT20H
Column: ao3c03161_si_001.pdf-5-C18
Caption: ao3c03161_si_001.pdf

Genes (9): C12orf57, C2, C3, C5, C6, C7, C9, KRT1, SUPT20H
Column: ao3c03161_si_001.pdf-5-C20
Caption: ao3c03161_si_001.pdf

Genes (10): BBS9, C12orf57, C2, C3, C4A, C5, C6, C7, KRT1, PLAC8
Column: ao3c03161_si_001.pdf-5-C18_1
Caption: ao3c03161_si_001.pdf

Genes (7): C3, C4A, C5, C6, C7, C9, SUPT20H
Column: ao3c03161_si_001.pdf-5-Si1_1
Caption: ao3c03161_si_001.pdf

Genes (9): BBS9, C12orf57, C3, C4A, C5, C6, C7, C9, PLAC8
Column: ao3c03161_si_001.pdf-5-C14_1
Caption: ao3c03161_si_001.pdf

Genes (9): C12orf57, C3, C4A, C5, C6, C7, C9, KRT1, SUPT20H
Column: ao3c03161_si_001.pdf-5-C9
Caption: ao3c03161_si_001.pdf

Genes (9): BBS9, C12orf57, C2, C3, C5, C7, C9, PLAC8, TBL1XR1
Column: ao3c03161_si_001.pdf-8-atom
Caption: ao3c03161_si_001.pdf

Genes (7): BBS9, C3, C4A, C6, NUCLEOLIN, PLAC8, POLR3H
Column: ao3c03161_si_001.pdf-8-Unnamed_2
Caption: ao3c03161_si_001.pdf

Genes (5): BBS9, C12orf57, C7, C9, PLAC8
Column: ao3c03161_si_001.pdf-10-C6
Caption: ao3c03161_si_001.pdf

Genes (6): BBS9, C7, C9, PLAC8, SUPT20H, TBL1XR1
Column: ao3c03161_si_001.pdf-10-C7_1
Caption: ao3c03161_si_001.pdf

Genes (11): BBS9, C12orf57, C2, C3, C4A, C5, C6, C7, C9, PLAC8, POLR3H
Column: ao3c03161_si_001.pdf-11-C18
Caption: ao3c03161_si_001.pdf

Genes (10): BBS9, C12orf57, C3, C4A, C5, C7, C9, PLAC8, SUPT20H, TBL1XR1
Column: ao3c03161_si_001.pdf-11-C14
Caption: ao3c03161_si_001.pdf

Genes (9): C12orf57, C2, C3, C4A, C5, C6, C9, SUPT20H, TBL1XR1
Column: ao3c03161_si_001.pdf-11-C9
Caption: ao3c03161_si_001.pdf

Genes (10): BBS9, C12orf57, C2, C3, C4A, C5, C6, C7, NUCLEOLIN, PLAC8
Column: ao3c03161_si_001.pdf-11-C18_1
Caption: ao3c03161_si_001.pdf

Genes (7): C3, C5, C6, C7, C9, SUPT20H, TBL1XR1
Column: ao3c03161_si_001.pdf-11-Si1_1
Caption: ao3c03161_si_001.pdf

Genes (9): BBS9, C12orf57, C3, C4A, C6, C7, C9, PLAC8, TBL1XR1
Column: ao3c03161_si_001.pdf-11-C14_1
Caption: ao3c03161_si_001.pdf

Paper: PMC10324383
